Source: Rummagene, which extracts columns of genes from supplementary tables. Genes are given as human symbols even where the study used another organism, and not in the table's order.

Genes (5): CLDN16 CLDN2 CLDN3 CLDN4 CLDN7
Column: ijms-14-10412.nxml--Tumor_type
Caption: to highly express claudin-3 and claudin-4 but normal ovarian surface epithelium does not [14,59,81–83] (**Table 2**)  Claudin expression in gynecologic cancerOvarianCLDN4CLDN7CLDN16EndometrialCLDN3CervicalCLDN2

Paper: PMC3676847
